Paper: PMC13572523
Gene lists read by software from the paper's tables and supplementary files (Rummagene). Names were converted to human gene symbols, whatever the organism studied; row order is not kept.

Column: mmc1.pdf-6-PPIA
Genes (6): IL13, IL2, IL4, IL6, IL17A, IL10
